Paper: PMC7286528
Source: Rummagene, which extracts columns of genes from supplementary tables. Genes are given as human symbols even where the study used another organism, and not in the table's order.

Column: pone.0233782.s002.docx-0-Methylated_probes_in_CpG_island_in_PCa_1
Caption: compared the DNA methylation status of the 420 genes in another nine common cancers (**S2 Table**)  List of top 20 genes in each class to the selection of candidate markers from 420 genes.(DOCX)  Click here for additional data file
Genes (7): CCND2 FSD1 H4C5 SEMA5A TBX3 TSPAN2 ZNF695

Column: pone.0233782.s002.docx-0-Methylation_positive_close_to_TSS_2000bp_in_normal_blood
Genes (20): ADAMTS2 AMPH BMP3 BNIP3 CACNB2 CNIH3 COL23A1 FADS2 GDNF GUCY1A2 HMX3 HOXA1 IGFBP3 NEUROG1 PHF21B RET RUBCNL SH3GL3 ST8SIA4 TFAP2C
